Paper: PMC7674831
Source: Rummagene, which extracts columns of genes from supplementary tables. Genes are given as human symbols even where the study used another organism, and not in the table's order.

Column: fphys-11-590262.nxml--Stimuli
Caption: Regulation of ANO1 Expression (**Table 1**)  Regulation of ANO1 expressionIL-4IL-6IL-13EGFAng IILPSPyocyaninSerum5-Aza-CdR
Genes (5): EGF, IL13, IL4, IL6, IRF6
